Source: Rummagene, which extracts columns of genes from supplementary tables. Genes are given as human symbols even where the study used another organism, and not in the table's order.

Genes (426): TFE3 ONECUT2 GTF2F1 ZNF143 ZNF334 ZNF471 CREBL2 ETV6 ELF3 ZFP1 FOXN3 TFAP2C HES1 NRF1 ZNF250 HINFP NR2E3 TGIF2 ZFY ZFP28 ZNF577 MAF BDP1 RARA MAZ PPARA RBAK NR2C1 PRKAA2 SUZ12 ZNF160 RARB JAZF1 ZNF217 LMO2 RXRA ATF3 RUNX3 CEBPD MTA3 KLF16 CREB3 FOXK1 TBX3 SIX4 SUPT20H E2F4 HOXA9 POU2F1 EGR1 IRF3 RBPJ CBFB HOMEZ TCF3 KLF5 FOXO4 TBP ZNF316 SP1 SOX15 ZBTB7B TCF7 ZNF784 EHF ZNF214 ZNF91 ESRRA RORA CREB3L4 RNF114 ZNF329 SOX4 RCOR1 ZNF283 ZFP3 BHLHE40 SOX9 FOXN2 RFXAP NFATC1 ZNF808 KLF7 KLF2 SETDB1 PBX1 MEIS1 HES4 ZNF239 OVOL1 ETS1 ZNF337 RELB ZNF281 NFIL3 POU3F1 SP8 HOXA4 USF2 CIC ELF5 FOSL1 CREB3L1 E2F5 PLAG1 ZNF549 HMBOX1 STAT3 ZNF552 ETV3 KLF6 MECP2 NFKB2 TAF7 REST HSF1 TRPS1 SIX1 SP4 HIVEP3 ZNF460 PSMD12 ZNF484 FOXA1 ESRRG CTCF RB1 SMC3 CERS2 TCF7L1 YY1 CHURC1 SOX6 SNAI2 ZNF630 GABPB1 ZBTB14 IRX4 NELFE RFX7 CEBPZ ZBTB7A KDM5A NR2C2 ZNF236 ARID3A CREB5 FOXI1 PRDM15 RFX1 ZNF350 HOXD11 KLF9 CUX2 TAF1 NFE2L1 ZNF775 HIF1A TP63 MEF2A ATF5 SMARCC2 FOXJ3 RBBP5 FOXO3 HOXD8 HOXA3 ZNF431 THAP11 ARX NKX3-1 ZSCAN16 NR2F2 ATF6 TWIST1 DLX1 MYC NFYB ETV7 SETBP1 ZNF615 HOXA10 NR3C2 BCLAF1 HOXA6 RAD21 HCFC1 RFX2 NFKB1 MXI1 KAT2A ATF1 KLF13 ZNF568 JDP2 POLR2A FOXP4 KLF15 GTF2IRD1 ELF1 ELK1 TRIM28 HNRNPH3 CREB3L2 XRCC4 ERG NPDC1 GADD45A FOXP1 RELA KLF10 NFAT5 PATZ1 ZNF224 BRF2 ZNF10 ZNF253 HDAC1 FEV STAT1 RFX5 KLF4 ZNF791 EGR3 ZMIZ1 HDAC2 PHF21A MNX1 BCL3 HOXC6 ZNF235 MEF2C PRDM4 ZNF513 ZSCAN29 HSF4 TFEB BACH1 HDAC6 RORC ZSCAN1 TAF1A E2F6 GATA2 MLX RARG MZF1 FOXQ1 SOX7 FOSL2 BRF1 HLTF GATA6 REL ZNF33A ZNF420 FOXJ2 FOS GATA3 SP2 IRF9 ZNF32 HOXB3 ZNF92 DUS3L MEIS2 EZH2 ZNF528 ZBTB17 ZNF551 CUX1 STAT5A NFE2L2 CEBPG OSR2 CREB1 ZNF689 PRDM1 SRF MAFF FOXO1 ATF4 HOXD9 MAFK TFF3 EGR2 STAT6 SOX2 GMEB2 GTF2B ZNF384 GRHL1 CD59 DDIT3 FOSB ZNF274 VEZF1 GTF3C2 ZFP90 HNF1B MAFG ZFP62 HOXD10 TFCP2 ZNF875 CERS4 TCF7L2 ELK4 JUND NR1H2 SP3 PHF8 ETV2 NFYA TCF4 EWSR1 ETV1 MAFB MXD4 TEAD2 NR2F6 STAT2 PBX3 E2F3 PAX9 BCL6 TBL1XR1 LEF1 THRB CEBPB GLIS3 HOXB13 EP300 NFATC2 POU2F3 HOXA7 TEAD1 ZNF467 OTX1 ZNF805 ZNF221 HOXA13 RORB TEF SIX5 CHD2 ERF HSF2 CREM IRF1 ATF7 DBP IRF2 JUN AR KLF11 ISL1 ZNF652 PPARG ZNF222 TP53 SAP30 NR2F1 CLOCK BBX IRF6 ETS2 STAT5B ZNF714 RUNX2 ZNF398 HOXA5 LSM6 ZNF382 THAP1 KDM5B XBP1 HMGB1 KLF3 GSC UBTF ACAA1 ZNF76 MYLK EVX1 ZNF770 SREBF1 MAX MSX2 SIN3A NR1D2 ELF2 BCL11A GLI3 MITF HOXC4 ZNF155 KLF8 HIVEP2 PPARD HOXD13 MSX1 TOPORS EBF4 SREBF2 SF1 ELK3 GABPA JUNB IRF7 MORN1 HOXB2 NR3C1 SMARCA4 SPDEF MBD4 ZNF681 CCNT2 CEBPA TFAP4 TCF12 MYB ZNF768 HIVEP1 NFIA PRDM5
Column: 12672_2024_1303_MOESM2_ESM.xlsx-Supplementary_Tables_1-TF

Genes (161): EBP VDAC2 TXNIP PRF1 ENO2 CASP3 SMAD7 ANXA1 CCNA1 BRCA1 ERBB3 PLPPR4 RHOB BIRC3 SQSTM1 DIABLO LEF1 DFFA RETSAT RHOT2 DDIT3 BCL2L11 EREG EGR3 CASP7 TIMP3 HMGB2 TIMP1 CDK2 BNIP3L PSEN2 CCND1 BID JUN IL18 PAK1 GCH1 ERBB2 BMF RELA CREBBP ETF1 CASP9 BCL2L2 FEZ1 MADD ATF3 PEA15 SLC20A1 IFITM3 DAP3 RARA SATB1 CLU CDKN1A SAT1 BAX DCN BTG3 BMP2 GUCY2D CASP1 ROCK1 GSN CAV1 DNAJC3 GADD45A IGFBP6 LGALS3 GPX4 IER3 ADD1 PPP3R1 CCND2 CD14 HMOX1 IFNGR1 SOD2 PPT1 PDGFRB BCL2L10 CTNNB1 PLCB2 F2 CDKN1B TAP1 HSPB1 F2R PTK2 NEFH PLAT PPP2R5B KRT18 ANKH SC5D IL1B CTH PDCD4 RNASEL DPYD NEDD9 TNFRSF12A GPX3 H1-0 BIK IFNB1 HGF GSTM1 SPTAN1 DNAJA1 BCL2L1 FAS MCL1 IL6 CD38 CASP6 LUM BGN GADD45B TNFSF10 APP IRF1 CDC25B CFLAR WEE1 TIMP2 AIFM3 CASP8 GPX1 AVPR1A ISG20 FDXR FASLG MMP2 SOD1 EMP1 CD44 GNA15 TOP2A DAP TSPO BCAP31 TGFB2 MGMT PMAIP1 CD2 GSR IGF2R CASP4 XIAP PSEN1 BTG2 LMNA DNM1L TGFBR3 BCL10 CYLD CD69 CASP2 TNF IL1A
Column: 12672_2024_1303_MOESM5_ESM.xlsx-APOPTOSIS-x

Genes (199): GM2A PLXNB2 RPL36 IRAK1 CCNK TGFA NUDT15 ISCU WWP1 RAP2B RHBDF2 TRIB3 EI24 F2R ALOX15B EPHX1 CSRNP2 TGFB1 IFI30 STOM ITGB4 HRAS POM121 TRIAP1 SLC7A11 HSPA4L SEC61A1 RB1 ERCC5 KLF4 BTG1 TPRKB RPL18 RAB40C EPHA2 KLK8 RPS27L INHBB RRAD RACK1 SP1 DRAM1 DNTTIP2 DDIT4 CGRRF1 CEBPA MXD1 PRMT2 FAS PRKAB1 PLK3 ATF3 PPM1D MKNK2 CCND2 RCHY1 DDB2 DGKA NHLH2 SLC35D1 CD82 IRAG2 BTG2 BAX TAX1BP3 AK1 RNF19B ANKRA2 SDC1 MAPKAPK3 PTPN14 ELP1 WRAP73 ZFP36L1 PLK2 NOTCH1 IL1A TSPYL2 TP53 ZBTB16 CD81 SFN PDGFA HBEGF PCNA VWA5A SLC19A2 FOXO3 GADD45A H1-2 MDM2 CDKN2AIP CCP110 BMP2 GLS2 SAT1 NUPR1 GPX2 NINJ1 PERP PPP1R15A OSGIN1 TPD52L1 IER3 PHLDA3 TP63 COQ8A AEN SERTAD3 LIF CDKN1A SESN1 CCND3 FUCA1 PTPRE ADA JUN APP CDKN2A ZMAT3 S100A10 CYFIP2 CTSF TRAFD1 PITPNC1 IER5 SERPINB5 DDIT3 TRAF4 ABAT DCXR EPS8L2 CTSD FOS S100A4 BLCAP BAK1 RRP8 ZNF365 NDRG1 FDXR CDH13 KRT17 RAD9A TM4SF1 FGF13 TNFSF9 JAG2 TM7SF3 LDHB RPS12 H2AJ HEXIM1 ST14 FBXW7 PIDD1 DEF6 NOL8 UPP1 RGS16 TNNI1 CDKN2B HDAC3 CCNG1 H2AC25 TAP1 VDR TCN2 PMM1 SPHK1 CASP1 RALGDS RXRA MXD4 KIF13B SLC3A2 TCHH TXNIP IP6K2 STEAP3 ABCC5 XPC FAM162A RAD51C CDK5R1 ABHD4 RETSAT APAF1 HINT1 TSC22D1 VAMP8 SOCS1 CLCA2 PROCR BAIAP2 ACVR1B HMOX1 POLH TOB1
Column: 12672_2024_1303_MOESM5_ESM.xlsx-P53-x

Genes (163): NINJ1 CD82 SEC61A1 POM121 SDC1 IER5 IFI30 RPL36 PLK3 POLH LIF RPL18 ANKRA2 FOXO3 FBXW7 TXNIP PLXNB2 CDK5R1 BTG1 BMP2 SESN1 PTPRE HMOX1 HBEGF TRIAP1 RAB40C MDM2 SLC7A11 DCXR IER3 JAG2 KLF4 TM4SF1 MAPKAPK3 CTSF TAP1 PPP1R15A STOM CCNG1 TSC22D1 CDKN2A RAD51C RRAD NUPR1 DDB2 KIF13B HRAS MKNK2 PRKAB1 ZBTB16 TOB1 FDXR CTSD ST14 SFN SP1 GM2A CSRNP2 EPHA2 ABAT NOL8 SOCS1 CCND2 DDIT4 TGFA SERTAD3 RACK1 PLK2 ELP1 JUN SAT1 EPHX1 RAP2B RETSAT DRAM1 EPS8L2 FAM162A CD81 PERP PHLDA3 EI24 S100A10 ITGB4 ABCC5 APAF1 ALOX15B UPP1 MXD1 RPS12 TAX1BP3 CYFIP2 ZFP36L1 PDGFA DEF6 CDKN1A GLS2 TRIB3 TCN2 PITPNC1 OSGIN1 DNTTIP2 ISCU CASP1 TPRKB APP RB1 GADD45A TPD52L1 TSPYL2 SLC35D1 KRT17 BAIAP2 LDHB TRAF4 PMM1 COQ8A CEBPA RAD9A ATF3 NDRG1 VWA5A FOS TRAFD1 FAS HSPA4L DGKA HINT1 TNFSF9 BAK1 BTG2 RPS27L RXRA BLCAP NOTCH1 WWP1 HEXIM1 BAX FUCA1 INHBB SLC3A2 S100A4 TP53 SERPINB5 TGFB1 MXD4 FGF13 RCHY1 AEN ZMAT3 HDAC3 GPX2 PRMT2 CCP110 SLC19A2 RNF19B ERCC5 ACVR1B PCNA ABHD4 CDKN2B CDKN2AIP XPC PPM1D
Column: 12672_2024_1303_MOESM5_ESM.xlsx-out-p53_deg1

Genes (172): DDB2 NUPR1 FAM162A PHLDA3 SDC1 DGKA CTSF CDK5R1 PMM1 IER3 PPM1D DNTTIP2 TAP1 TPD52L1 VWA5A TPRKB PIDD1 HBEGF PPP1R15A MXD4 PDGFA TRAF4 DRAM1 GPX2 APP CCNG1 FDXR ST14 H2AC25 EPS8L2 ZNF365 SESN1 RAB40C VDR FOXO3 ATF3 SAT1 POLH RPL36 ANKRA2 CEBPA CASP1 INHBB CCP110 TGFB1 NINJ1 PRMT2 CD81 SEC61A1 PTPRE NOTCH1 TNFSF9 VAMP8 NDRG1 S100A10 RAP2B ACVR1B SOCS1 TM4SF1 RPS27L AK1 RXRA TM7SF3 DDIT3 GLS2 NHLH2 HSPA4L PCNA ITGB4 BAX DCXR RALGDS TCN2 S100A4 KIF13B NOL8 TGFA LDHB EPHX1 HMOX1 EPHA2 CDKN2AIP HINT1 SLC19A2 SERTAD3 RAD51C FGF13 HRAS HDAC3 XPC PTPN14 NUDT15 WWP1 TSPYL2 BAK1 KRT17 SLC35D1 RB1 RPL18 APAF1 RNF19B BAIAP2 IP6K2 TRIAP1 MKNK2 PROCR FAS HEXIM1 COQ8A ZFP36L1 BMP2 TRAFD1 CDKN1A UPP1 POM121 TXNIP SLC3A2 RGS16 SERPINB5 F2R CCND2 RPS12 PLK3 FBXW7 BTG1 GADD45A IRAK1 SP1 ABCC5 TSC22D1 TRIB3 FOS GM2A CGRRF1 CCND3 MDM2 ZBTB16 ISCU TOB1 STEAP3 MXD1 KLF4 EI24 RRP8 CDKN2B ZMAT3 CSRNP2 ALOX15B TP53 CLCA2 RACK1 TP63 CDH13 PERP CDKN2A CD82 FUCA1 BTG2 SPHK1 ABHD4 TAX1BP3 CTSD JAG2 PLK2 STOM DEF6 DDIT4 SFN PITPNC1 BLCAP JUN ERCC5
Column: 12672_2024_1303_MOESM5_ESM.xlsx-out-p53_deg2

Genes (170): VDR RPL36 TM4SF1 EPHA2 MKNK2 MXD4 SERTAD3 INHBB SLC19A2 XPC KLF4 PROCR BTG1 TRIB3 AEN PTPRE DDB2 EPHX1 ACVR1B EPS8L2 HBEGF PMM1 FBXW7 RACK1 HRAS HSPA4L CDH13 IP6K2 CASP1 ABCC5 MAPKAPK3 RAD51C DEF6 POLH VAMP8 TAP1 RRP8 WRAP73 RXRA NDRG1 RGS16 CD81 TM7SF3 NUPR1 RCHY1 CEBPA SLC35D1 RHBDF2 DDIT4 CCP110 POM121 RB1 PDGFA DCXR MXD1 ABAT ITGB4 GPX2 PHLDA3 RPS27L PLK2 S100A4 BTG2 PLK3 DDIT3 ZBTB16 SFN FUCA1 DRAM1 PRMT2 CDKN2B TOB1 IFI30 CCND3 TPRKB BLCAP ABHD4 KIF13B ATF3 S100A10 F2R PPM1D TP53 PCNA WWP1 ZFP36L1 SOCS1 HEXIM1 STEAP3 JAG2 IER3 TGFB1 LIF TPD52L1 BAK1 RAP2B RNF19B TRAF4 NOTCH1 H2AC25 GADD45A SEC61A1 ZMAT3 RPS12 PPP1R15A DGKA RPL18 CTSD CYFIP2 CGRRF1 BAIAP2 NUDT15 TAX1BP3 JUN DNTTIP2 PLXNB2 CDKN2AIP SLC3A2 PTPN14 APP NINJ1 FOS TNFSF9 TSPYL2 SERPINB5 CCNK AK1 BMP2 OSGIN1 CCNG1 FGF13 RETSAT SDC1 KRT17 GM2A TSC22D1 ZNF365 SAT1 PITPNC1 RAB40C TXNIP APAF1 FAS CDKN2A MDM2 SP1 TP63 ALOX15B ST14 LDHB CDKN1A HDAC3 SLC7A11 HMOX1 ISCU TGFA RAD9A ANKRA2 TRAFD1 FAM162A HINT1 PERP FOXO3 IRAK1 CD82 ERCC5 CCND2 UPP1 PIDD1 TRIAP1
Column: 12672_2024_1303_MOESM5_ESM.xlsx-out-p53_deg3

Genes (147): ABHD4 ZMAT3 RPL18 GADD45A SP1 PTPRE BAIAP2 CD81 TNFSF9 BLCAP FDXR TRAF4 HDAC3 UPP1 NDRG1 TOB1 SDC1 ACVR1B PDGFA SESN1 RAP2B KLF4 SLC3A2 EPS8L2 CCND2 GPX2 TPD52L1 BTG1 PPP1R15A HMOX1 SOCS1 RB1 GLS2 CDKN2A DEF6 FOXO3 COQ8A PRMT2 MKNK2 PHLDA3 RPS27L TXNIP TSC22D1 RPS12 CDKN2AIP ALOX15B FAS IER3 ISCU S100A4 KIF13B CASP1 ZBTB16 EPHA2 EPHX1 RPL36 HBEGF PERP HEXIM1 S100A10 HSPA4L POM121 TAP1 TGFA FAM162A JAG2 CCP110 DDB2 TPRKB RAD51C XPC RXRA JUN CDKN1A GM2A BAX TM4SF1 TAX1BP3 RNF19B NOTCH1 TRIAP1 INHBB CDK5R1 TRAFD1 PLK2 CTSF SLC19A2 STOM APAF1 MDM2 TGFB1 DDIT4 CTSD ABCC5 LDHB POLH MXD1 CDKN2B BTG2 PPM1D FGF13 NOL8 DCXR ITGB4 ZFP36L1 RACK1 HRAS MXD4 FBXW7 ERCC5 CEBPA PMM1 TCN2 ST14 NUPR1 VWA5A BMP2 HINT1 DNTTIP2 TP53 ATF3 DRAM1 CD82 FUCA1 SAT1 DGKA SFN KRT17 SEC61A1 APP PCNA SLC35D1 CSRNP2 FOS PITPNC1 NINJ1 RAB40C BAK1 ANKRA2 PLK3 TSPYL2 WWP1 TRIB3 SERPINB5 SERTAD3 EI24 CCNG1
Column: 12672_2024_1303_MOESM5_ESM.xlsx-out-p53_deg1_2

Genes (134): PCNA RB1 BMP2 SP1 CD81 SERTAD3 HBEGF RPL18 BAK1 APP HRAS TRIB3 DEF6 HDAC3 WWP1 TNFSF9 NINJ1 SFN DRAM1 PLK3 PPP1R15A IER3 PDGFA CEBPA RAD51C DCXR ZFP36L1 JAG2 CDKN2AIP JUN PITPNC1 RPS27L FOS MXD4 MXD1 ANKRA2 TRAF4 BLCAP CDKN2B S100A4 DGKA PPM1D EPHX1 FUCA1 EPHA2 FBXW7 XPC ACVR1B ITGB4 SAT1 SDC1 TXNIP GM2A NOTCH1 SEC61A1 RACK1 TGFB1 CCP110 TAP1 MKNK2 S100A10 DDIT4 TAX1BP3 CDKN2A ERCC5 KLF4 EPS8L2 NUPR1 ZMAT3 HEXIM1 POM121 RPL36 TSC22D1 RAP2B UPP1 ATF3 DNTTIP2 RPS12 TP53 CTSD HINT1 SLC35D1 APAF1 BAIAP2 ST14 CCND2 TRIAP1 GADD45A BTG2 GPX2 RAB40C MDM2 TM4SF1 BTG1 FAM162A ABCC5 RXRA POLH RNF19B PMM1 HSPA4L NDRG1 PERP FGF13 CCNG1 LDHB TGFA SLC3A2 KRT17 PHLDA3 HMOX1 TOB1 ISCU TSPYL2 CASP1 SLC19A2 PLK2 FOXO3 ABHD4 SERPINB5 TRAFD1 SOCS1 TPRKB CDKN1A FAS ALOX15B PTPRE PRMT2 ZBTB16 INHBB DDB2 TPD52L1 KIF13B CD82
Column: 12672_2024_1303_MOESM5_ESM.xlsx-out-p53_deg1_2_3

Genes (131): MCL1 TNFRSF12A IFNGR1 SMAD7 SPTAN1 CFLAR NEDD9 TAP1 GADD45B BCL2L1 LMNA DAP CDKN1B DNAJA1 RETSAT DPYD CCND1 ATF3 PLAT ROCK1 CASP4 DFFA CASP8 PEA15 PDGFRB ENO2 DAP3 RHOT2 ANXA1 TIMP2 ADD1 RARA CYLD CASP2 BTG3 BIRC3 CCND2 CTH BCL2L11 IL1B PLCB2 IRF1 AIFM3 RNASEL CD69 ETF1 CD44 SC5D EMP1 BAX EREG SATB1 CD14 ERBB2 BMF CDC25B DNM1L CDKN1A TNF CASP1 BCL10 CASP6 XIAP FAS IER3 IGFBP6 BTG2 GADD45A APP DNAJC3 FDXR ANKH TGFBR3 CTNNB1 HSPB1 IFITM3 BMP2 SAT1 PDCD4 EGR3 EBP GSR GPX4 WEE1 CD38 NEFH BNIP3L CASP3 LGALS3 PPT1 GPX3 TIMP1 TGFB2 RELA BCAP31 JUN PAK1 PPP2R5B BCL2L2 BIK SOD1 LEF1 GNA15 SLC20A1 IL18 PMAIP1 HMGB2 MGMT HMOX1 CREBBP BRCA1 TXNIP IGF2R MADD PSEN1 CAV1 TNFSF10 TIMP3 SQSTM1 BCL2L10 RHOB TSPO CLU SOD2 PTK2 CDK2 BID CASP7 CASP9 PPP3R1 ERBB3
Column: 12672_2024_1303_MOESM5_ESM.xlsx-out-apoptosis_deg1

Genes (131): DDIT3 BMF RARA PPT1 BMP2 FAS BCL2L1 WEE1 SQSTM1 JUN CREBBP CASP8 IRF1 GCH1 FEZ1 NEFH CDKN1B CCND1 CD2 EMP1 GSTM1 DNAJC3 ENO2 PSEN1 GSR CASP1 CD69 TSPO CAV1 TGFB2 HMGB2 TNF VDAC2 TNFSF10 ISG20 SOD2 BCAP31 ANKH LEF1 BTG3 PEA15 CASP7 PMAIP1 TNFRSF12A SC5D IFITM3 BID PTK2 CDKN1A BCL2L11 CYLD PSEN2 RHOT2 DNAJA1 TIMP3 BRCA1 MMP2 IFNGR1 GPX3 HMOX1 IGFBP6 TIMP2 ERBB3 PDCD4 AIFM3 BNIP3L PLAT PAK1 CDK2 CDC25B CLU TGFBR3 KRT18 FASLG TXNIP BIK FDXR GADD45A CD44 CFLAR RNASEL LMNA GPX4 TAP1 IGF2R IL18 ETF1 IL1B GSN DCN DNM1L APP BCL10 DAP SLC20A1 XIAP RHOB SMAD7 TIMP1 CTH CASP3 DPYD ROCK1 SAT1 CTNNB1 LGALS3 CASP6 GADD45B CD14 BAX GNA15 BIRC3 CCND2 ERBB2 ANXA1 ADD1 DAP3 CASP4 CD38 F2R SATB1 PRF1 BTG2 HSPB1 MGMT ATF3 CASP2 NEDD9 EBP SOD1 IER3
Column: 12672_2024_1303_MOESM5_ESM.xlsx-out-apoptosis_deg2

Genes (129): DFFA PSEN2 SLC20A1 CASP4 TSPO RNASEL GNA15 TAP1 ENO2 PPP2R5B EMP1 ERBB2 GPX3 SATB1 SMAD7 PAK1 BCL2L2 WEE1 CAV1 TNFSF10 BCAP31 PTK2 CD2 MCL1 CDKN1B IER3 MADD RHOB GADD45A BRCA1 CREBBP PRF1 PPP3R1 CD14 CDC25B DNAJA1 CD44 CASP1 PEA15 ATF3 EGR3 GSR PPT1 DNAJC3 CTNNB1 ANXA1 PMAIP1 ETF1 PDCD4 EBP SOD2 GCH1 CASP9 ISG20 CTH F2R FAS CASP7 DNM1L BCL2L1 TXNIP CDKN1A KRT18 DDIT3 NEFH TIMP3 LMNA IL1B BTG3 RHOT2 TIMP2 TGFB2 LGALS3 BTG2 XIAP BIK HMOX1 CFLAR BNIP3L IGF2R ERBB3 BIRC3 MGMT IFITM3 DAP3 JUN ADD1 IL18 CLU IFNGR1 CYLD DPYD PSEN1 SC5D ROCK1 NEDD9 APP TNF BCL2L11 SPTAN1 GSTM1 RARA TGFBR3 CCND1 BID ANKH PLAT IGFBP6 CASP2 BMP2 CCND2 SQSTM1 VDAC2 CASP3 GSN RELA BCL10 CD69 IRF1 SAT1 HMGB2 CASP6 DAP HSPB1 SOD1 CDK2 RETSAT TNFRSF12A CASP8
Column: 12672_2024_1303_MOESM5_ESM.xlsx-out-apoptosis_deg3

Genes (116): ERBB3 IL18 JUN ROCK1 TGFB2 BMF BCL10 TNFRSF12A GPX3 CASP4 SOD2 SATB1 BIRC3 HMOX1 CLU SOD1 GADD45B FAS TNFSF10 LMNA IL1B BIK SC5D TIMP2 BMP2 CASP7 IFNGR1 TIMP3 CYLD TAP1 DPYD HMGB2 DNAJA1 ERBB2 CDKN1A NEDD9 SMAD7 CASP6 BAX LGALS3 PAK1 RHOB ANXA1 BID NEFH ENO2 CAV1 IGF2R APP FDXR CREBBP GNA15 IFITM3 AIFM3 PLAT DAP PEA15 SAT1 CDKN1B IER3 CTNNB1 WEE1 ATF3 SQSTM1 DAP3 BTG2 GADD45A LEF1 IGFBP6 CCND1 BRCA1 ETF1 PDCD4 BTG3 GSR BCL2L1 EBP ANKH CD14 TSPO CDC25B TIMP1 PTK2 CASP3 DNAJC3 CFLAR PPT1 BCAP31 CASP2 RNASEL TNF XIAP HSPB1 CD69 CD38 CASP8 GPX4 TXNIP CTH DNM1L IRF1 ADD1 BCL2L11 CCND2 SLC20A1 RHOT2 CASP1 EMP1 PSEN1 PMAIP1 MGMT RARA CDK2 BNIP3L CD44 TGFBR3
Column: 12672_2024_1303_MOESM5_ESM.xlsx-out-The_intersection_genes_between_apoptosis-related_genes_P53_signaling_pathway-related_genes_and_significantly_differential_genes_among_various_subtypes

Genes (107): PEA15 BTG2 CD69 SMAD7 NEDD9 TSPO CTNNB1 DNAJA1 ATF3 NEFH BCAP31 SC5D TNFSF10 TXNIP HMOX1 RNASEL ADD1 DPYD GPX3 PDCD4 DAP MGMT ROCK1 HSPB1 TIMP2 CASP8 HMGB2 ANKH RARA IFITM3 DAP3 DNAJC3 BID TIMP3 IGF2R LGALS3 CDKN1B CASP2 ANXA1 CCND2 JUN RHOB PAK1 BMP2 BTG3 CTH APP BCL2L11 BIK TGFB2 GSR FAS PTK2 CCND1 GADD45A SQSTM1 ERBB2 CASP1 TAP1 BRCA1 CREBBP CDC25B CDK2 CASP7 SOD1 TNF GNA15 RHOT2 XIAP CASP6 SOD2 CD14 IL18 LMNA DNM1L ETF1 SAT1 PLAT TGFBR3 IL1B EBP IFNGR1 CASP3 CDKN1A CFLAR CASP4 EMP1 BCL2L1 BIRC3 IER3 SATB1 CAV1 WEE1 BCL10 PPT1 ENO2 PSEN1 CD44 TNFRSF12A BNIP3L IRF1 CLU CYLD ERBB3 SLC20A1 IGFBP6 PMAIP1
Column: 12672_2024_1303_MOESM5_ESM.xlsx-out-apoptosis_deg1_2_3

Genes (15): SAT1 ATF3 FAS IER3 CASP1 GADD45A BTG2 TAP1 TXNIP CDKN1A BMP2 APP HMOX1 CCND2 JUN
Column: 12672_2024_1303_MOESM5_ESM.xlsx-out-apoptosis_p53_deg1_2_3

Genes (16): FOSB IRF1 ATF3 KLF5 FOS KLF6 JUN KLF4 ELF3 CEBPB EGR1 EHF KLF10 JUND BCLAF1 JUNB
Column: 12672_2024_1303_MOESM5_ESM.xlsx-out-JUN

Genes (19): EGR2 NFIL3 EGR3 TP63 JUNB ATF3 KLF6 JUND EGR1 KLF4 IRF1 KLF5 FOSB FOSL1 FOSL2 KLF10 FOS JUN CEBPB
Column: 12672_2024_1303_MOESM5_ESM.xlsx-out-ATF3

Genes (10): FOSL2 JUNB JUN ATF3 FOS TP63 REL FOSB NFIL3 JUND
Column: 12672_2024_1303_MOESM5_ESM.xlsx-out-BTG2

Genes (16): KLF4 GATA6 EGR2 TCF7 TCF7L1 EGR3 ELF1 ATF3 CEBPB NFIL3 CREM SRF TP63 POLR2A KLF13 KLF10
Column: 12672_2024_1303_MOESM5_ESM.xlsx-out-CCND2

Genes (7): FOSB TP63 MYC ATF3 FOSL1 REL CEBPB
Column: 12672_2024_1303_MOESM5_ESM.xlsx-out-IER3

Genes (5): STAT1 ATF3 IRF9 IRF1 STAT3
Column: 12672_2024_1303_MOESM5_ESM.xlsx-out-TAP1

Genes (6): ATF3 HOXD9 SRF GTF2F1 ETS1 GADD45A
Column: 12672_2024_1303_MOESM5_ESM.xlsx-out-BMP2

Genes (6): BCLAF1 ELF2 ELF1 EHF ELK4 POLR2A
Column: 12672_2024_1303_MOESM5_ESM.xlsx-out-TXNIP

Genes (21): JUN ATF3 KLF10 JUNB EGR3 KLF4 EGR1 KLF5 CEBPD BCL3 MYC CEBPB FOSB JUND REL FOSL2 FOS TFAP2C KLF6 FOSL1 IRF1
Column: 12672_2024_1303_MOESM5_ESM.xlsx-out-CDKN1A

Genes (6): SOX4 TP63 GADD45A FOSL1 EGR1 FOS
Column: 12672_2024_1303_MOESM5_ESM.xlsx-out-GADD45A

Genes (5): ELK4 EHF ELF1 ATF3 BCLAF1
Column: 12672_2024_1303_MOESM5_ESM.xlsx-out-SAT1

Paper: PMC11391000
